Paper: PMC10641254 (part 4 of 6)
Source: Rummagene, which extracts columns of genes from supplementary tables. Genes are given as human symbols even where the study used another organism, and not in the table's order.

Column: mmc4.xlsx-Metabolic_Gene_Markers-Unnamed_92
Genes (414): AACS AASDHPPT ACAA1 ACAD10 ACAD11 ACADM ACADVL ACO2 ACOT7 ACOX1 ACOX3 ACP1 ACSL3 ACYP2 ADA ADCY3 ADCY7 ADH5 ADK AGPAT1 AGPAT2 AGPAT4 AGPAT5 AHCY AHCYL1 AK2 AK3 AKR1A1 AKR7A2 ALAD ALDH2 ALDH5A1 ALDH7A1 ALG2 ALG3 ALG5 ALG8 AMDHD2 ANAPC11 APRT ARSA ARSB ASAH1 ATP1B3 ATP6V0A1 ATP6V0B ATP6V0C ATP6V0D1 ATP6V0E1 ATP6V1A ATP6V1B2 ATP6V1C1 ATP6V1D ATP6V1E1 ATP6V1F ATP6V1G1 ATP6V1H B4GALT1 B4GALT3 BCAT1 BCAT2 BCKDHA BCKDHB BLVRB BTD C12orf57 C1GALT1 CAD CAT CD36 CD38 CDIPT CEPT1 CERK CES2 CHKB CHPF CHPF2 CHST12 CMPK1 CNDP2 CNP COASY COMT COQ7 COX5A COX6A1 COX6B1 COX6C COX7A2 COX7A2L COX8A COXFA4 CPT1A CRAT CS CTPS1 CYB5D1 CYB5R3 CYC1 CYP46A1 DAD1 DBI DCK DDOST DECR2 DERA DGKZ DGUOK DHRS4 DOLPP1 DPAGT1 DPM1 DPYSL2 DUT ECI2 ELOVL1 ENPP2 ENTPD4 ENTPD6 ESD FADS1 FADS2 FBP1 FDFT1 FECH FH FPGS FUCA1 G6PC3 GAA GALC GALK1 GALNT2 GALNT3 GALNT6 GALNT7 GAMT GANC GART GATM GBE1 GBGT1 GCSH GGH GGPS1 GLA GLB1 GLCE GLO1 GLUL GMPPA GMPPB GMPR GMPR2 GMPS GNPDA1 GNS GOT1 GOT2 GPAA1 GPX1 GPX4 GPX7 GRHPR GSTM1 GSTZ1 GUCY1A1 GUK1 GYS1 HADH HAGH HEXA HEXB HMBS HS3ST3B1 HS6ST1 HSD17B4 IDH1 IDH3A IDH3G IDI1 IMPA1 IMPDH2 INPP4A INPP5B IREB2 ITPA IVD KMO KYNU LAP3 LHPP LIPA LTA4H MAN1A1 MAN2A2 MAN2B1 MAN2C1 MANBA MCAT MCCC1 MCCC2 MCEE MDH1 MDH2 MGAT1 MGAT2 MGAT4A MGLL MGST1 MGST2 MIA3 MMUT MTAP MTHFD2L MTHFR MTMR1 MTR MVK NAA10 NADK NADSYN1 NAGA NAGK NAGLU NANS NAPRT NDST2 NDUFA1 NDUFA10 NDUFA11 NDUFA2 NDUFA3 NDUFA7 NDUFA8 NDUFA9 NDUFAB1 NDUFB1 NDUFB10 NDUFB11 NDUFB3 NDUFB4 NDUFB5 NDUFB6 NDUFB7 NDUFC1 NDUFC2 NDUFS2 NDUFS4 NDUFS5 NDUFS6 NDUFS8 NDUFV2 NME1 NME3 NME4 NNT NT5C2 NUDT5 NUDT9 ODC1 OGDH OXSM P4HA1 P4HB PAFAH1B2 PAFAH2 PAICS PANK3 PCCB PDE4B PDE6D PDHA1 PFAS PFKFB2 PFKFB3 PFKL PFKP PGD PGLS PGM3 PHEX PHYH PI4KA PIGA PIGF PIGG PIGK PIGN PIGQ PIGS PIK3CD PIK3CG PIK3R5 PIP5K1A PLA2G4A PLA2G6 PLCG2 PLOD3 PLPBP PLPP1 PMM2 PNPLA4 PNPO POMP PPA2 PPCDC PPCS PPT2 PRDX3 PRDX6 PTDSS1 PTGDS PTGES2 PTPMT1 PTS PYCR2 QDPR RDH11 RFT1 RPE RPN1 RPN2 RRM2B SC5D SCARB1 SCP2 SDHB SDHC SDHD SEC11C SEPHS1 SETD7 SETDB1 SETDB2 SLC12A2 SLC12A3 SLC12A7 SLC15A3 SLC15A4 SLC1A4 SLC1A5 SLC20A1 SLC23A1 SLC23A2 SLC25A11 SLC25A19 SLC25A20 SLC25A4 SLC25A5 SLC26A6 SLC27A1 SLC29A1 SLC29A3 SLC2A1 SLC2A11 SLC2A6 SLC2A8 SLC2A9 SLC32A1 SLC33A1 SLC35A1 SLC35A2 SLC35A3 SLC35B2 SLC35C1 SLC37A1 SLC38A5 SLC3A2 SLC43A2 SLC52A2 SLC5A6 SLC7A1 SLC7A11 SLC7A5 SLC7A6 SMPD2 SMPD3 SORD SPCS1 SPCS2 SPCS3 SPHK1 SPTLC2 SRD5A1 ST3GAL2 ST3GAL4 TALDO1 TFRC THTPA TKT TM7SF2 TMEM91 TPK1 TPP1 TRDMT1 TXN TXN2 TXNRD1 TYMP UAP1 UCK1 UCK2 UCP2 UEVLD UGCG UGDH UMPS UQCR10 UQCR11 UQCRH UQCRQ UROD

Column: mmc4.xlsx-Metabolic_DEGs_C7_Vs_C8-Unnamed_1
Genes (6): CD36 GCH1 IDO1 PTGS2 SDS SLC38A1

Column: mmc4.xlsx-Metabolic_DEGs_C7_Vs_C8-Unnamed_14
Genes (699): AASDHPPT ABCA1 ABCC3 ABCC5 ABCD3 ACAA1 ACAA2 ACACA ACAD10 ACAD11 ACAD8 ACAD9 ACADM ACADS ACAT1 ACAT2 ACE ACLY ACO1 ACO2 ACOT2 ACOT7 ACOT8 ACOX1 ACOX3 ACP1 ACP2 ACP5 ACSL3 ACSL4 ACSL5 ACSS2 ACY1 ACYP1 ACYP2 ADCY3 ADCY7 ADH5 ADK ADSL ADSS2 AFMID AGA AGPAT1 AGPAT2 AGPAT4 AGPAT5 AHCY AHCYL1 AK1 AK2 AK3 AK4 AKR1A1 AKR1B1 AKR7A2 ALAD ALAS1 ALDH18A1 ALDH1A1 ALDH1B1 ALDH2 ALDH3A2 ALDH3B1 ALDH6A1 ALDH7A1 ALDH9A1 ALDOC ALG1 ALG12 ALG2 ALG3 ALG5 ALG6 ALG8 ALOX15B AMD1 AMDHD2 AMPD3 AMT ANAPC11 APOC1 APOC2 APOE APRT AQP9 ARG2 ARSA ARSB ASL ASRGL1 ATIC ATP2B4 ATP6V0A1 ATP6V1A ATP6V1C1 ATP6V1D ATP6V1E1 ATP6V1F ATP6V1H B3GALNT1 B3GALT4 B3GAT3 B3GNT2 B3GNT5 B3GNT7 B4GALT3 B4GALT7 BCAT1 BCAT2 BCKDHA BCKDHB BDH1 BLVRA BLVRB BPGM BPNT1 BSG BTD C1GALT1 CA2 CAD CAT CBR1 CBR3 CDA CDIPT CDS2 CEPT1 CERT1 CES2 CH25H CHKB CHST11 CHST12 CINP CMAS CMPK1 CNDP2 CNP COASY COMT COMTD1 COQ2 COQ3 COQ6 COQ7 COX5A COX5B COX6A1 COX6B1 COX6C COX7A2 COX7A2L COX7B COX8A COXFA4 CPT2 CRAT CRLS1 CS CTPS1 CTSA CYB5R1 CYB5R3 CYBRD1 CYC1 CYP1B1 CYP27A1 CYP27B1 CYP2S1 CYP51A1 DAD1 DBI DCK DCTD DCTPP1 DCXR DDO DDOST DECR1 DECR2 DEGS1 DERA DGKA DGKZ DGUOK DHCR24 DHCR7 DHFR DHRS4 DLAT DLD DLST DNMT1 DNMT3A DOLPP1 DPAGT1 DPM1 DPM2 DPM3 DPYSL2 DTYMK DUT EBP ECH1 ECHDC2 ECHS1 ECI2 EHMT1 EHMT2 ELOVL1 ELOVL5 ENO2 ENPP2 ENTPD4 ENTPD6 ESD ETFA ETFB ETFDH ETNK1 EXT2 FADS1 FADS2 FAH FBP1 FDPS FECH FH FLAD1 FOLR2 FPGS FPGT FUCA1 FUCA2 FUT8 G6PC3 G6PD GAA GALC GALE GALK1 GALK2 GALNS GALNT11 GALNT2 GALNT6 GALNT7 GALT GANC GART GATM GBA1 GBE1 GBGT1 GCDH GCNT1 GCSH GFPT1 GFUS GGCT GGH GGPS1 GGT1 GLA GLB1 GLCE GLO1 GLRX GLRX2 GLUD1 GLYCTK GMDS GMPPA GMPPB GMPR GMPR2 GMPS GNPAT GNPDA1 GNPDA2 GNPNAT1 GOT1 GOT2 GPAA1 GPAT4 GPD2 GPI GPX3 GRHPR GSS GSTZ1 GUSB GYG1 GYS1 HAAO HACL1 HADH HADHA HADHB HAGH HAGHL HCST HEXA HEXB HIBADH HIBCH HIRIP3 HK1 HK2 HK3 HMBS HMGCL HMGCR HMOX1 HMOX2 HNMT HPGDS HPRT1 HSD11B1 HSD17B10 HSD17B4 HSD17B7 HSD17B8 HSD3B7 IDH1 IDH2 IDH3A IDH3B IDH3G IDI1 IMPA1 IMPDH1 IMPDH2 INPP1 INPP5B INPP5D IP6K1 IP6K2 ITPA IVD KDSR KHK KMO KYAT3 LDHB LIPA LPL LSS LTA4H LTC4S MAN1B1 MAN2C1 MANBA MAOA MAT2B MCAT MCCC1 MCCC2 MCEE MDH1 MDH2 ME1 ME2 MECR MGAT2 MGAT4A MGST1 MGST2 MGST3 MIA3 MMUT MPI MPST MSMO1 MTAP MTHFD1 MTHFD1L MTHFD2 MTHFD2L MTHFS MTMR2 MTR MVD MVK NAA10 NADSYN1 NAGA NAGLU NANS NAPRT NDST1 NDST2 NDUFA1 NDUFA10 NDUFA11 NDUFA12 NDUFA13 NDUFA2 NDUFA3 NDUFA5 NDUFA6 NDUFA7 NDUFA8 NDUFA9 NDUFAB1 NDUFB1 NDUFB10 NDUFB11 NDUFB2 NDUFB3 NDUFB4 NDUFB5 NDUFB6 NDUFB7 NDUFB8 NDUFB9 NDUFC1 NDUFC2 NDUFS1 NDUFS2 NDUFS3 NDUFS4 NDUFS5 NDUFS6 NDUFS7 NDUFS8 NDUFV1 NDUFV2 NDUFV3 NEU1 NIT2 NLN NME1 NME2 NME3 NME4 NME6 NME7 NMNAT1 NMRK1 NNT NSDHL NT5C NT5C2 NT5C3A NUDT2 NUDT5 NUDT9 OAT OGDH OXCT1 OXSM P4HA1 P4HA2 P4HB PAFAH1B1 PAFAH1B2 PAFAH1B3 PAFAH2 PAICS PANK2 PANK4 PAPSS1 PAPSS2 PC PCBD1 PCBD2 PCCA PCCB PCK2 PCYT1A PDE6D PDHA1 PDHB PDHX PDXK PECR PEMT PEPD PFAS PFKFB2 PFKFB4 PFKL PFKM PFKP PGAM1 PGD PGLS PGM1 PGM2 PGM3 PHYH PI4KA PI4KB PIGB PIGC PIGF PIGG PIGH PIGK PIGL PIGN PIGO PIGP PIGQ PIGS PIGT PIGU PIGV PIGW PIK3C3 PIK3R1 PIP4K2C PIP5K1A PISD PLA2G12A PLA2G4A PLA2G7 PLCD1 PLD1 PLD2 PLOD1 PLOD3 PLPBP PMM1 PMM2 PMVK PNP PNPLA4 PNPO PPA1 PPA2 PPCS PPOX PPT1 PRDX2 PRDX3 PRDX6 PRPS1 PRPS2 PTDSS1 PTGES2 PTGES3 PTGS1 PTPMT1 PTS PYGB PYGL QDPR QTGAL RDH11 RDH13 RENBP RFK RFT1 RPE RPN2 RRM1 RRM2 RRM2B SAT2 SC5D SCARB1 SCD SCP2 SDHA SDHB SDHC SDHD SDSL SEC11A SEC11C SEPHS1 SEPHS2 SETD7 SETDB1 SETDB2 SGMS1 SGPL1 SGSH SHMT1 SHMT2 SLC11A2 SLC12A7 SLC16A1 SLC16A3 SLC17A5 SLC19A1 SLC1A3 SLC1A4 SLC1A5 SLC22A4 SLC25A1 SLC25A11 SLC25A12 SLC25A13 SLC25A14 SLC25A17 SLC25A19 SLC25A20 SLC25A26 SLC26A11 SLC26A6 SLC27A1 SLC27A3 SLC27A5 SLC29A1 SLC29A3 SLC2A1 SLC2A5 SLC2A6 SLC2A8 SLC2A9 SLC33A1 SLC35A1 SLC35A2 SLC35B2 SLC35B4 SLC35C1 SLC36A1 SLC37A1 SLC37A4 SLC3A2 SLC43A1 SLC46A1 SLC4A2 SLC4A7 SLC52A2 SLC5A6 SLC6A12 SLC7A6 SLC7A7 SLC7A8 SLCO2B1 SLCO4A1 SMPD2 SMPD4 SMS SOAT1 SOD1 SORD SPCS1 SPCS2 SPCS3 SPHK1 SPHK2 SPR SPTLC1 SQLE SRD5A1 SRM ST3GAL1 ST3GAL3 ST3GAL4 ST3GAL6 ST6GAL1 STARD3 SUCLA2 SUCLG1 SUCLG2 SULT1A1 SUOX SUV39H1 TFRC TGDS THTPA TK1 TK2 TMEM91 TMLHE TPK1 TST TXN TXN2 TXNRD1 TXNRD2 TYMS UAP1 UCK1 UCK2 UCKL1 UEVLD UGDH UGP2 UMPS UPP1 UQCR10 UQCR11 UQCRB UQCRC1 UQCRC2 UQCRFS1 UQCRH UQCRQ UROD UROS UXS1

Column: mmc4.xlsx-All_Genes_C7_Vs_C8-Unnamed_1
Genes (83): APOBEC3A AREG ARL5B ASGR2 BATF3 BIRC3 C19orf38 C7 CD1C CD244 CD300LB CD36 CD52 CDC42EP2 CFP CLEC10A CST7 CXCL10 CYFIP2 DDX3Y DUSP2 DUSP4 ECE1 FCER1A FLT3 FYN GABBR1 GAPT GCH1 GPBAR1 GPR35 HDAC9 HSH2D ICAM3 IDO1 IFI44L IFITM1 IL1R2 IQCN IRF4 ISG20 KCNE1 KDM6B LDLR LILRA1 LILRA2 LILRA5 LSP1 MALT1 MAP4K1 MARCKSL1 MEFV MX1 MX2 OASL P2RX1 P2RY14 PADI2 PID1 PLAC8 PLD4 PTGS2 REC8 RIPOR2 RPS4Y1 RSAD2 S100A12 SDS SELL SH2D3C SLC38A1 SNAI1 SNN SPIB STAT4 TAMALIN TBC1D8 THBS1 TMEM154 TRAF1 TSPYL2 UTY VEGFA

Column: mmc4.xlsx-Metabolic_DEGs_C2_Vs_C3-Unnamed_1
Genes (479): AASDHPPT ABCC1 ACAA1 ACAA2 ACAD11 ACAD8 ACAD9 ACADM ACADVL ACAT1 ACAT2 ACLY ACO2 ACOT2 ACOT8 ACOX1 ACOX3 ACP1 ACP5 ACSL3 ACSL4 ACSL5 ACYP1 ADA ADCY7 ADH5 ADK ADSL ADSS2 AGA AGPAT1 AK1 AK2 AK3 AKR1A1 AKR1B1 AKR7A2 ALAS1 ALDH18A1 ALDH3A2 ALDH9A1 ALDOA ALDOC ALG12 ALG3 ALG5 ALG6 ALG8 AMD1 ANAPC11 APRT ARSA ASAH1 ASL ATIC ATP1A1 ATP1B3 ATP2B1 ATP2B4 ATP6V0A2 ATP6V0B ATP6V0C ATP6V0D1 ATP6V0E1 ATP6V1A ATP6V1B2 ATP6V1C1 ATP6V1D ATP6V1E1 ATP6V1F ATP6V1G1 ATP6V1H AUH B3GAT3 B3GNT2 B4GALT1 B4GALT3 BCKDHA BLVRA BPGM BSG C1GALT1 CAT CBR1 CD38 CDS2 CERK CERT1 CHKB CHST11 CHST12 CINP CMAS CMPK1 CNDP2 CNP COASY COMT COX4I1 COX5A COX5B COX6A1 COX6B1 COX6C COX7A2 COX7A2L COX7B COX7C COX8A COXFA4 CPT1A CS CSGALNACT2 CTPS1 CTSA CYB5R3 CYC1 CYP51A1 DAD1 DBI DCK DCTD DCTPP1 DCXR DDOST DECR1 DEGS1 DGKH DGKZ DGUOK DHRS4 DLD DNMT1 DNMT3A DPAGT1 DPM1 DPM2 DPYSL2 DUT EBP ECH1 ECHS1 ECI2 EHMT1 ELOVL1 ELOVL5 ENO1 ENTPD1 ENTPD4 ESD ETFA ETFB ETNK1 FDFT1 FDPS FLAD1 FPGS FUT8 G6PD GALC GALK2 GALNS GALNT1 GALNT11 GALNT2 GART GBA1 GCDH GCH1 GFPT1 GFUS GGCT GGPS1 GK GLA GLB1 GLO1 GLRX GLS GLUD1 GMDS GMPPA GMPR2 GMPS GNPAT GNS GOT2 GPAA1 GPAT4 GPI GPX1 GPX4 GRHPR GSR GSS GSTK1 GUK1 GUSB GYG1 GYS1 HACL1 HADH HADHA HADHB HAGH HCST HEXA HEXB HIBCH HK1 HMGCR HMGCS1 HMOX2 HPRT1 HS3ST3B1 HSD17B10 HSD17B7 IDH2 IDH3A IDH3B IDH3G IDI1 IMPA1 IMPDH2 INPP1 INPP4B INPP5B INPP5D INPPL1 IP6K2 IREB2 ITPA ITPKB IVD KDSR LAP3 LDHA LDHB LIPA LTA4H MAN1A2 MAN1B1 MAN2A1 MAN2A2 MAN2B1 MANBA MAT2A MAT2B MCCC2 MDH1 MDH2 MGAT1 MGST3 MIA3 MPST MSMO1 MTHFD1 MTHFD2 MTHFS MTMR2 MTMR3 MVD NAA10 NADSYN1 NAGA NAGK NAMPT NANS NAPRT NDUFA1 NDUFA10 NDUFA11 NDUFA12 NDUFA13 NDUFA2 NDUFA3 NDUFA5 NDUFA6 NDUFA7 NDUFA8 NDUFA9 NDUFAB1 NDUFB1 NDUFB10 NDUFB11 NDUFB2 NDUFB3 NDUFB4 NDUFB5 NDUFB6 NDUFB7 NDUFB8 NDUFB9 NDUFC1 NDUFC2 NDUFS1 NDUFS2 NDUFS3 NDUFS4 NDUFS5 NDUFS6 NDUFS7 NDUFS8 NDUFV1 NDUFV2 NDUFV3 NEU1 NIT2 NME1 NME3 NME7 NNT NT5C NT5C2 NT5C3A NUDT5 OAT ODC1 OGDH OXCT1 P4HA1 P4HB PAFAH1B1 PAFAH1B2 PAFAH1B3 PANK4 PAPSS1 PCBD1 PCCB PCK2 PCYT1A PDE4A PDE4B PDE4D PDE6D PDE7A PDHA1 PDHB PEPD PFKFB3 PFKL PFKP PGAM1 PGD PGK1 PGLS PGM1 PGM2 PGS1 PI4KA PI4KB PIGB PIGC PIGG PIGO PIGQ PIGS PIGT PIK3C2A PIK3C3 PIK3CD PIK3CG PIK3R5 PIKFYVE PIP4K2C PIP5K1A PISD PKM PLA2G6 PLCG1 PLPBP PMM1 PMM2 PMVK POMP PPA1 PPA2 PPCS PPOX PPT1 PRDX1 PRDX2 PRDX3 PRDX6 PRPS1 PRPS2 PTDSS1 PTEN PTGES3 PTPMT1 PYCR2 PYGB RDH10 RDH11 RPN1 RPN2 RRM1 SARDH SAT1 SAT2 SC5D SCLY SCP2 SDHA SDHB SDHC SDHD SEC11A SEC11C SEPHS2 SETDB1 SETDB2 SGMS1 SGPL1 SHMT2 SLC11A2 SLC16A3 SLC1A5 SLC25A11 SLC25A12 SLC25A26 SLC25A3 SLC25A5 SLC25A6 SLC27A2 SLC2A1 SLC35B2 SLC38A2 SLC3A2 SLC4A2 SLC5A6 SLC6A6 SLC7A5 SLC7A6 SLC9A8 SMPD4 SMS SOAT1 SOD1 SOD2 SPCS1 SPCS2 SPCS3 SPTLC1 SPTLC2 SQLE ST3GAL1 ST6GAL1 ST6GALNAC6 ST8SIA1 STARD3 SUCLA2 SUCLG1 SUCLG2 TALDO1 TCIRG1 TFRC TKT TPI1 TPP1 TXN TXN2 TXNRD1 TYMP UCKL1 UCP2 UGCG UGP2 UQCR10 UQCR11 UQCRB UQCRC1 UQCRC2 UQCRFS1 UQCRH UQCRQ UROD UROS UXS1

Column: mmc5.xlsx-GSE120575_Programs_Genes-program_1; mmc5.xlsx-GSE120575_Programs_Genes-program_2; mmc5.xlsx-GSE120575_Programs_Genes-program_3; mmc5.xlsx-GSE120575_Programs_Genes-program_4; mmc5.xlsx-GSE120575_Programs_Genes-program_5; and 5 more
Caption: between 0 and 1. We identified ten different metabolic programs (Figure 3A, STAR Methods; **Table S4**)  Table S4. Analysis of metabolic programs and their predictive performance across datasets, related to Figures 3, 4, S6, and S7
Genes (1680): A4GALT A4GNT AACS AADAC AADAT AANAT AASDHPPT AASS ABAT ABCA1 ABCB11 ABCB4 ABCC1 ABCC11 ABCC2 ABCC3 ABCC4 ABCC5 ABCC8 ABCC9 ABCD1 ABCD2 ABCD3 ABCG5 ABCG8 ABO ACAA1 ACAA2 ACACA ACACB ACAD10 ACAD11 ACAD8 ACAD9 ACADL ACADM ACADS ACADSB ACADVL ACAT1 ACAT2 ACE ACE2 ACHE ACLY ACMSD ACO1 ACO2 ACOT1 ACOT12 ACOT2 ACOT4 ACOT6 ACOT7 ACOT8 ACOX1 ACOX2 ACOX3 ACP1 ACP2 ACP3 ACP5 ACP6 ACSBG1 ACSBG2 ACSL1 ACSL3 ACSL4 ACSL5 ACSL6 ACSM1 ACSS1 ACSS2 ACSS3 ACY1 ACY3 ACYP1 ACYP2 ADA ADCY1 ADCY10 ADCY2 ADCY3 ADCY4 ADCY5 ADCY6 ADCY7 ADCY8 ADCY9 ADH1A ADH1B ADH1C ADH4 ADH5 ADH6 ADH7 ADHFE1 ADK ADO ADSL ADSS1 ADSS2 AFMID AGA AGL AGMAT AGPAT1 AGPAT2 AGPAT3 AGPAT4 AGPAT5 AGPS AGXT AGXT2 AHCY AHCYL1 AHCYL2 AICDA AK1 AK2 AK3 AK4 AK5 AK7 AKR1A1 AKR1B1 AKR1C1 AKR1C4 AKR1D1 AKR7A2 ALAD ALAS1 ALAS2 ALB ALDH18A1 ALDH1A1 ALDH1A2 ALDH1A3 ALDH1B1 ALDH1L1 ALDH1L2 ALDH2 ALDH3A1 ALDH3A2 ALDH3B1 ALDH3B2 ALDH4A1 ALDH5A1 ALDH6A1 ALDH7A1 ALDH9A1 ALDOA ALDOB ALDOC ALG1 ALG10 ALG12 ALG2 ALG3 ALG5 ALG6 ALG8 ALOX12 ALOX12B ALOX15 ALOX15B ALOX5 ALPG ALPI ALPL ALPP AMACR AMD1 AMDHD1 AMDHD2 AMN AMPD1 AMPD2 AMPD3 AMT AMY1A AMY1B AMY1C AMY2A AMY2B ANAPC11 ANPEP AOC1 AOC2 AOC3 AOX1 APOA1 APOB APOC1 APOC2 APOC3 APOE APRT AQP1 AQP2 AQP4 AQP5 AQP8 AQP9 ARG1 ARG2 ARSA ARSB ASAH1 ASL ASMT ASNS ASPA ASPG ASRGL1 ASS1 ATIC ATP10A ATP1A1 ATP1A2 ATP1A3 ATP1A4 ATP1B1 ATP1B2 ATP1B3 ATP1B4 ATP2B1 ATP2B2 ATP2B3 ATP2B4 ATP4A ATP4B ATP6V0A1 ATP6V0A2 ATP6V0A4 ATP6V0B ATP6V0C ATP6V0D1 ATP6V0D2 ATP6V0E1 ATP6V1A ATP6V1B1 ATP6V1B2 ATP6V1C1 ATP6V1C2 ATP6V1D ATP6V1E1 ATP6V1E2 ATP6V1F ATP6V1G1 ATP6V1G2 ATP6V1G3 ATP6V1H ATP8A1 AUH B3GALNT1 B3GALT4 B3GALT5 B3GALT6 B3GAT1 B3GAT2 B3GAT3 B3GNT2 B3GNT3 B3GNT4 B3GNT5 B3GNT6 B3GNT7 B3GNT8 B4GALNT1 B4GALT1 B4GALT2 B4GALT3 B4GALT5 B4GALT6 B4GALT7 BAAT BBOX1 BCAT1 BCAT2 BCKDHA BCKDHB BCO1 BDH1 BHMT BHMT2 BLVRA BLVRB BPGM BPNT1 BSG BTD C1GALT1 CA1 CA12 CA13 CA14 CA2 CA3 CA4 CA5A CA5B CA6 CA7 CA8 CA9 CAD CANT1 CARNS1 CAT CBR1 CBR3 CBS CD36 CD38 CDA CDIPT CDO1 CDS1 CDS2 CEL CEPT1 CERK CERT1 CES2 CH25H CHAT CHDH CHIA CHIT1 CHKA CHKB CHPF CHPF2 CHPT1 CHST1 CHST11 CHST12 CHST13 CHST14 CHST2 CHST3 CHST4 CHST5 CHST6 CHST7 CHSY1 CHSY3 CINP CKB CKM CKMT1A CKMT1B CKMT2 CLC CLTRN CLYBL CMA1 CMAS CMPK1 CMPK2 CNDP1 CNDP2 CNP COASY COMT COMTD1 COQ2 COQ3 COQ6 COQ7 COX4I1 COX4I2 COX5A COX5B COX6A1 COX6A2 COX6B1 COX6B2 COX6C COX7A1 COX7A2 COX7A2L COX7B COX7B2 COX7C COX8A COX8C COXFA4 CP CPA1 CPA2 CPA5 CPA6 CPOX CPS1 CPT1A CPT1B CPT1C CPT2 CRAT CRLS1 CROT CS CSAD CSGALNACT1 CSGALNACT2 CTH CTPS1 CTPS2 CTSA CUBN CYB5D1 CYB5R1 CYB5R2 CYB5R3 CYBRD1 CYC1 CYP11A1 CYP11B1 CYP11B2 CYP17A1 CYP19A1 CYP1A1 CYP1A2 CYP1B1 CYP21A2 CYP24A1 CYP26A1 CYP26B1 CYP27A1 CYP27B1 CYP2A13 CYP2A6 CYP2A7 CYP2B6 CYP2C18 CYP2C19 CYP2C8 CYP2C9 CYP2D6 CYP2E1 CYP2F1 CYP2J2 CYP2S1 CYP39A1 CYP3A4 CYP3A43 CYP3A5 CYP3A7 CYP46A1 CYP4A11 CYP4B1 CYP4F11 CYP4F12 CYP4F2 CYP4F22 CYP4F3 CYP4F8 CYP4X1 CYP4Z1 CYP51A1 CYP7A1 CYP7B1 CYP8B1 DAD1 DAO DBH DBI DBT DCK DCT DCTD DCTPP1 DCXR DDC DDO DDOST DECR1 DECR2 DEGS1 DEGS2 DERA DGAT1 DGAT2 DGKA DGKB DGKD DGKE DGKG DGKH DGKI DGKQ DGKZ DGUOK DHCR24 DHCR7 DHFR DHODH DHRS4 DLAT DLD DLST DMGDH DNMT1 DNMT3A DNMT3B DOLPP1 DOT1L DPAGT1 DPEP1 DPM1 DPM2 DPM3 DPYD DPYS DPYSL2 DPYSL3 DTYMK DUOX1 DUOX2 DUT EBP ECH1 ECHDC2 ECHS1 ECI1 ECI2 EHHADH EHMT1 EHMT2 ELOVL1 ELOVL2 ELOVL4 ELOVL5 ELOVL6 ENGASE ENO1 ENO2 ENO3 ENPP1 ENPP2 ENPP3 ENPP7 ENTPD1 ENTPD2 ENTPD3 ENTPD4 ENTPD5 ENTPD6 ENTPD8 EPHX1 EPHX2 EPX ESD ETFA ETFB ETFDH ETNK1 ETNK2 ETNPPL EXT1 EXT2 EXTL1 EXTL2 EXTL3 F2 FABP1 FADS1 FADS2 FAH FASN FBP1 FBP2 FCSK FDFT1 FDPS FECH FGA FH FLAD1 FLVCR1 FMO1 FMO2 FMO3 FMO4 FMO5 FOLR1 FOLR2 FOLR3 FPGS FPGT FTCD FTH1 FTL FTMT FUCA1 FUCA2 FUT1 FUT3 FUT8 FUT9 G6PC1 G6PC2 G6PC3 G6PD GAA GAD1 GAD2 GAL3ST1 GALC GALE GALK1 GALK2 GALNS GALNT1 GALNT10 GALNT11 GALNT12 GALNT13 GALNT14 GALNT15 GALNT2 GALNT3 GALNT4 GALNT5 GALNT6 GALNT7 GALNT8 GALNT9 GALT GAMT GANC GAPDH GAPDHS GART GATM GBA1 GBA3 GBE1 GBGT1 GC GCAT GCDH GCH1 GCK GCLC GCLM GCNT1 GCNT2 GCNT3 GCNT4 GCSH GDA GFPT1 GFPT2 GFUS GGCT GGH GGPS1 GGT1 GGT5 GGT6 GGT7 GGTLC1 GGTLC2 GK GK2 GLA GLB1 GLCE GLDC GLO1 GLRX GLRX2 GLS GLS2 GLUD1 GLUD2 GLUL GLYAT GLYCTK GMDS GMPPA GMPPB GMPR GMPR2 GMPS GNE GNMT GNPAT GNPDA1 GNPDA2 GNPNAT1 GNS GOT1 GOT2 GPAA1 GPAM GPAT2 GPAT4 GPD1 GPD2 GPI GPT GPT2 GPX1 GPX2 GPX3 GPX4 GPX5 GPX6 GPX7 GRHPR GSR GSS GSTK1 GSTM1 GSTZ1 GUCA1A GUCY1A1 GUCY1A2 GUCY1B1 GUCY2C GUCY2D GUCY2F GUK1 GUSB GYG1 GYG2 GYS1 GYS2 H6PD HAAO HACL1 HADH HADHA HADHB HAGH HAGHL HAL HAO1 HAO2 HAS1 HAS2 HAS3 HCST HDC HEPH HEXA HEXB HGD HIBADH HIBCH HIRIP3 HK1 HK2 HK3 HKDC1 HLCS HMBS HMGCL HMGCLL1 HMGCR HMGCS1 HMGCS2 HMOX1 HMOX2 HNMT HPD HPGDS HPRT1 HS2ST1 HS3ST1 HS3ST2 HS3ST3A1 HS3ST3B1 HS3ST4 HS3ST5 HS3ST6 HS6ST1 HS6ST2 HS6ST3 HSD11B1 HSD11B2 HSD17B1 HSD17B10 HSD17B2 HSD17B3 HSD17B4 HSD17B7 HSD17B8 HSD3B1 HSD3B2 HSD3B7 HYAL3 IDH1 IDH2 IDH3A IDH3B IDH3G IDI1 IDI2 IDO1 IDO2 IDS IDUA IMPA1 IMPA2 IMPDH1 IMPDH2 INMT INPP1 INPP4A INPP4B INPP5A INPP5B INPP5D INPP5E INPP5J INPPL1 IP6K1 IP6K2 IP6K3 IPMK IREB2 ISYNA1 ITPA ITPKA ITPKB ITPKC IVD KCNJ11 KCNJ8 KDSR KHK KL KMO KMT2C KMT5A KYAT1 KYAT3 KYNU LALBA LAP3 LCAT LCT LDHA LDHAL6A LDHAL6B LDHB LDHC LDHD LGALS13 LGSN LHPP LIPA LIPC LIPF LIPG LOC102724197 LOXL2 LPL LPO LRAT LRP1 LRP2 LSS LTA4H LTC4S LYZL1 MAN1A1 MAN1A2 MAN1B1 MAN1C1 MAN2A1 MAN2A2 MAN2B1 MAN2C1 MANBA MANSC1 MAOA MAOB MAT1A MAT2A MAT2B MBOAT2 MCAT MCCC1 MCCC2 MCEE MDH1 MDH1B MDH2 ME1 ME2 ME3 MECR MGAM MGAT1 MGAT2 MGAT3 MGAT4A MGAT4B MGAT5 MGLL MGST1 MGST2 MGST3 MIA3 MIOX MIP MLYCD MMAA MMUT MOGAT1 MOGAT2 MOGS MOXD1 MPI MPO MPST MSMO1 MTAP MTHFD1 MTHFD1L MTHFD2 MTHFD2L MTHFR MTHFS MTMR1 MTMR2 MTMR3 MTR MVD MVK NAA10 NADK NADSYN1 NAGA NAGK NAGLU NAGS NAMPT NANP NANS NAPRT NDST1 NDST2 NDST3 NDST4 NDUFA1 NDUFA10 NDUFA11 NDUFA12 NDUFA13 NDUFA2 NDUFA3 NDUFA5 NDUFA6 NDUFA7 NDUFA8 NDUFA9 NDUFAB1 NDUFB1 NDUFB10 NDUFB11 NDUFB2 NDUFB3 NDUFB4 NDUFB5 NDUFB6 NDUFB7 NDUFB8 NDUFB9 NDUFC1 NDUFC2 NDUFS1 NDUFS2 NDUFS3 NDUFS4 NDUFS5 NDUFS6 NDUFS7 NDUFS8 NDUFV1 NDUFV2 NDUFV3 NEU1 NEU2 NEU4 NIT2 NLN NME1 NME3 NME4 NME6 NME7 NMNAT1 NMNAT2 NMNAT3 NMRK1 NNMT NNT NOS1 NOS2 NOS3 NPC1L1 NPR1 NPR2 NSDHL NT5C NT5C1A NT5C1B NT5C2 NT5C3A NT5E NT5M NUDT12 NUDT2 NUDT5 NUDT9 OAT OCRL ODC1 OGA OGDH OLAH OPLAH OTC OXCT1 OXCT2 OXSM P4HA1 P4HA2 P4HB PAFAH1B1 PAFAH1B2 PAFAH1B3 PAFAH2 PAH PAICS PANK1 PANK2 PANK3 PANK4 PAOX PAPSS1 PAPSS2 PC PCBD1 PCBD2 PCCA PCCB PCK1 PCK2 PCYT1A PCYT1B PCYT2 PDE10A PDE11A PDE1A PDE1B PDE1C PDE2A PDE3A PDE3B PDE4A PDE4B PDE4C PDE4D PDE5A PDE6A PDE6B PDE6C PDE6D PDE6G PDE6H PDE7A PDE7B PDE8A PDE8B PDE9A PDHA1 PDHA2 PDHB PDHX PDXK PDXP PECR PEMT PEPD PFAS PFKFB1 PFKFB2 PFKFB3 PFKFB4 PFKL PFKM PFKP PGAM1 PGAP1 PGD PGGHG PGK1 PGK2 PGLS PGM1 PGM2 PGM3 PGP PGS1 PHEX PHGDH PHOSPHO1 PHYH PI4K2A PI4KA PI4KB PIGA PIGB PIGC PIGF PIGG PIGH PIGK PIGL PIGM PIGN PIGO PIGP PIGQ PIGS PIGT PIGU PIGV PIGW PIGX PIGZ PIK3C2A PIK3C2B PIK3C2G PIK3C3 PIK3CA PIK3CB PIK3CD PIK3CG PIK3R1 PIK3R2 PIK3R3 PIK3R5 PIKFYVE PIP4K2A PIP4K2B PIP4K2C PIP5K1A PIP5K1B PIP5K1C PIPOX PISD PKLR PKM PLA2G10 PLA2G12A PLA2G1B PLA2G2A PLA2G2D PLA2G2E PLA2G2F PLA2G3 PLA2G4A PLA2G4B PLA2G4E PLA2G5 PLA2G6 PLA2G7 PLCB1 PLCB2 PLCB3 PLCB4 PLCD1 PLCD3 PLCD4 PLCE1 PLCG1 PLCG2 PLCH1 PLCH2 PLCL1 PLCXD2 PLCZ1 PLD1 PLD2 PLG PLOD1 PLOD2 PLOD3 PLPBP PLPP1 PLPP2 PLPP3 PMM1 PMM2 PMVK PNLIP PNLIPRP1 PNLIPRP2 PNMT PNP PNPLA3 PNPLA4 PNPO POMP PPA1 PPA2 PPAT PPCDC PPCS PPOX PPT1 PPT2 PRDX1 PRDX2 PRDX3 PRDX6 PRODH PRODH2 PRPS1 PRPS1L1 PRPS2 PSAT1 PSPH PTDSS1 PTDSS2 PTEN PTGDS PTGES PTGES2 PTGES3 PTGIS PTGR3 PTGS1 PTGS2 PTPMT1 PTS PYCR1 PYCR2 PYCR3 PYGB PYGL PYGM QDPR QPRT QTGAL RBKS RBP1 RBP2 RBP4 RDH10 RDH11 RDH12 RDH13 RDH14 RDH16 RDH5 RDH8 RENBP RFK RFT1 RHAG RHBG RPE RPIA RPL14 RPN1 RPN2 RRM1 RRM2 RRM2B RWDD2A SARDH SAT1 SAT2 SC5D SCARB1 SCD SCD5 SCLY SCP2 SDHA SDHB SDHC SDHD SDR16C5 SDS SDSL SEC11A SEC11C SELENOI SEPHS1 SEPHS2 SERPINA1 SERPINA3 SETD7 SETDB1 SETDB2 SGMS1 SGPL1 SGPP1 SGPP2 SGSH SHMT1 SHMT2 SI SLC10A1 SLC10A2 SLC11A1 SLC11A2 SLC12A1 SLC12A2 SLC12A3 SLC12A4 SLC12A5 SLC12A6 SLC12A7 SLC13A1 SLC13A2 SLC13A3 SLC13A4 SLC13A5 SLC14A1 SLC14A2 SLC15A1 SLC15A2 SLC15A3 SLC15A4 SLC16A1 SLC16A10 SLC16A2 SLC16A3 SLC16A7 SLC16A8 SLC17A1 SLC17A2 SLC17A3 SLC17A4 SLC17A5 SLC17A6 SLC17A7 SLC17A8 SLC18A1 SLC18A2 SLC18A3 SLC19A1 SLC19A2 SLC19A3 SLC1A1 SLC1A2 SLC1A3 SLC1A4 SLC1A5 SLC1A6 SLC1A7 SLC20A1 SLC20A2 SLC22A1 SLC22A10 SLC22A13 SLC22A2 SLC22A3 SLC22A4 SLC22A5 SLC22A7 SLC23A1 SLC23A2 SLC24A1 SLC24A2 SLC24A3 SLC24A4 SLC25A1 SLC25A10 SLC25A11 SLC25A12 SLC25A13 SLC25A14 SLC25A15 SLC25A16 SLC25A17 SLC25A18 SLC25A19 SLC25A2 SLC25A20 SLC25A21 SLC25A22 SLC25A26 SLC25A27 SLC25A3 SLC25A4 SLC25A5 SLC25A6 SLC26A1 SLC26A11 SLC26A2 SLC26A3 SLC26A4 SLC26A6 SLC26A7 SLC26A8 SLC26A9 SLC27A1 SLC27A2 SLC27A3 SLC27A4 SLC27A5 SLC27A6 SLC28A1 SLC28A2 SLC28A3 SLC29A1 SLC29A2 SLC29A3 SLC2A1 SLC2A10 SLC2A11 SLC2A12 SLC2A13 SLC2A14 SLC2A2 SLC2A3 SLC2A4 SLC2A5 SLC2A6 SLC2A7 SLC2A8 SLC2A9 SLC30A1 SLC32A1 SLC33A1 SLC34A1 SLC34A2 SLC34A3 SLC35A1 SLC35A2 SLC35A3 SLC35B2 SLC35B4 SLC35C1 SLC35D1 SLC35D2 SLC36A1 SLC36A2 SLC36A4 SLC37A1 SLC37A4 SLC38A1 SLC38A2 SLC38A3 SLC38A4 SLC38A5 SLC3A1 SLC3A2 SLC40A1 SLC43A1 SLC43A2 SLC46A1 SLC4A1 SLC4A10 SLC4A2 SLC4A3 SLC4A4 SLC4A5 SLC4A7 SLC4A8 SLC4A9 SLC52A1 SLC52A2 SLC52A3 SLC5A1 SLC5A10 SLC5A11 SLC5A12 SLC5A2 SLC5A5 SLC5A6 SLC5A7 SLC5A8 SLC5A9 SLC6A1 SLC6A11 SLC6A12 SLC6A13 SLC6A14 SLC6A19 SLC6A2 SLC6A20 SLC6A3 SLC6A4 SLC6A5 SLC6A6 SLC6A7 SLC6A8 SLC6A9 SLC7A1 SLC7A10 SLC7A11 SLC7A2 SLC7A3 SLC7A5 SLC7A6 SLC7A7 SLC7A8 SLC7A9 SLC8A1 SLC8A2 SLC8A3 SLC9A1 SLC9A2 SLC9A3 SLC9A4 SLC9A5 SLC9A7 SLC9A8 SLCO1A2 SLCO1B1 SLCO1B3 SLCO1C1 SLCO2A1 SLCO2B1 SLCO3A1 SLCO4A1 SMPD1 SMPD2 SMPD3 SMPD4 SMS SOAT1 SOAT2 SOD1 SOD2 SOD3 SORD SPCS1 SPCS2 SPCS3 SPHK1 SPHK2 SPR SPTLC1 SPTLC2 SPTLC3 SQLE SRD5A1 SRD5A2 SRM ST3GAL1 ST3GAL2 ST3GAL3 ST3GAL4 ST3GAL5 ST3GAL6 ST6GAL1 ST6GALNAC1 ST6GALNAC2 ST6GALNAC3 ST6GALNAC5 ST6GALNAC6 ST8SIA1 ST8SIA5 STARD3 STRA6 STS SUCLA2 SUCLG1 SUCLG2 SULT1A1 SULT1A2 SULT1A3 SULT1E1 SULT2A1 SULT2B1 SULT4A1 SUOX SUV39H1 SUV39H2 SYNJ1 SYNJ2 TALDO1 TAT TBXAS1 TCIRG1 TDO2 TFRC TGDS TH THNSL1 THTPA TK1 TK2 TKT TKTL1 TKTL2 TM7SF2 TMEM91 TMLHE TNNI3K TPH1 TPH2 TPI1 TPK1 TPO TPP1 TPSAB1 TPSB2 TPSD1 TPTE2 TRDMT1 TREH TRHDE TST TUSC3 TXN TXN2 TXNRD1 TXNRD2 TXNRD3 TYMP TYMS TYR TYRP1 UAP1 UAP1L1 UCK1 UCK2 UCKL1 UCP1 UCP2 UCP3 UEVLD UGCG UGDH UGP2 UGT1A1 UGT1A10 UGT1A3 UGT1A4 UGT1A6 UGT1A7 UGT1A8 UGT1A9 UGT2B10 UGT2B11 UGT2B15 UGT2B17 UGT2B28 UGT2B4 UGT2B7 UGT8 UMPS UPB1 UPP1 UPP2 UQCR10 UQCR11 UQCRB UQCRC1 UQCRC2 UQCRFS1 UQCRH UQCRQ UROC1 UROD UROS UST UXS1 VNN1 VNN2 XDH XYLB XYLT1 XYLT2
